Paper: PMC6172371
Gene lists read by software from the paper's tables and supplementary files (Rummagene). Names were converted to human gene symbols, whatever the organism studied; row order is not kept.

Column: mmr-18-05-4271.nxml--Gene
Caption: out of 157 mutations were identified in the ClinVar database (https://www.ncbi.nlm.nih.gov/clinvar/) as presented in **Table II**  Mutations reported in the ClinVar database for a proband in a family with dilated cardiomyopathy (MAF≤0.01)KCNQ4LMNAEYA1HBA2RYR1ADA
Genes (6): EYA1 HBA2 ADA KCNQ4 RYR1 LMNA
